Paper: PMC7306520
Gene lists read by software from the paper's tables and supplementary files (Rummagene). Names were converted to human gene symbols, whatever the organism studied; row order is not kept.

Column: ns-04-ns20190099.nxml--Target
Caption: and their target genes validated with a possible prospect to better understand disease pathophysiology (**Table 2**)  Deregulated miRNA in human samples including validated target genesSIRT1GRIA1SERPINE2TUBB3XIST; YY1CRHR1KPNB1IL6VEGFA
Genes (8): CRHR1, GRIA1, IL6, KPNB1, SERPINE2, SIRT1, TUBB3, VEGFA
